Paper: PMC4417350
Source: Rummagene, which extracts columns of genes from supplementary tables. Genes are given as human symbols even where the study used another organism, and not in the table's order.

Column: v1.xml-Table_2-Gene
Genes (17): BIK, CTBP2, EEFSEC, EHBP1, HNF1B, ITGA6, JAZF1, KLK3, LMTK2, MSMB, NKX3-1, NUDT11, PDLIM5, PPP1R14A, SLC22A3, THADA, TNRC6B
